Paper: PMC5482649
Gene lists read by software from the paper's tables and supplementary files (Rummagene). Names were converted to human gene symbols, whatever the organism studied; row order is not kept.

Column: oncotarget-08-36203.nxml--Gene
Caption: No individual gene showed a significant enrichment of Class **1**  Summary of the gene burden results; genes are ordered by their minimum P-value (Pmin) in any of the 3 classesPTotalKIF18AGPRC5ACNTN1TMEM79TBC1D17OXA1LCC2D2BHSD11B2ADAM29RALGPS2PRUNE2ALDH1L2ABCD4CSMD2SOX13LPCAT2PPYACTL6BUNC13CABCA6ABCB11
Genes (22): KIF18A, OXA1L, LPCAT2, OCA2, UNC13C, CSMD2, ACTL6B, PRUNE2, CNTN1, ABCD4, RALGPS2, TMEM79, SOX13, ALDH1L2, ABCA6, GPRC5A, ABCB11, PPY, HSD11B2, ADAM29, TBC1D17, CC2D2B
